Gene lists read by software from the paper's tables and supplementary files (Rummagene). Names were converted to human gene symbols, whatever the organism studied; row order is not kept.

Genes (7): RARA, CRABP2, ALDH1A1, DHRS9, ALDH1A2, ALDH1A3, RARB
Column: v1.xml-Table_3-Protein

Paper: PMC8845065
